Source: Rummagene, which extracts columns of genes from supplementary tables. Genes are given as human symbols even where the study used another organism, and not in the table's order.

Genes (43): NHEJ1, PHGDH, CSF1, ABCG2, SMNDC1, SVIP, WLS, PDE1C, RMI1, RNF4, BMI1, CT83, ARHGAP45, MRC2, NAT14, SIPA1, FUBP1, GSE1, SACS, H1-10, ERCC2, NUDT4, GFPT2, ANXA1, EDF1, AFAP1, DPH1, CISD1, FHL1, CEP41, LENG8, TCEA3, CHD8, RBFA, ASB6, RUSC2, PTMA, SERPINB2, TRAF1, CHPT1, MRI1, SLC25A6, TP53
Column: 12929_2023_986_MOESM1_ESM.docx-1-Gene_symbol
Caption: Cells were lysed with lysis buffer containing 25 mM Tris pH7.6, **1**  Additional file 1: Fig. S1. A supervised cluster analysis of LC/IV2 membrane (M) list in TCGA BRCA dataset using UCSC Xena platform. Fig. S2. SCEL protein expression in non-TNBC tissue samples. Fig. S3. The effect of SCEL depletion on LC cells in response to the treatment of growth factors and inflammatory cytokine. Fig. S4. SCEL protein expression significantly associated with TNFR1 protein expression levels in TNBC specimens. Table S1. The iTRAQ-generated LC membrane list. Table S2. The iTRAQ-generated IV2_membrane list. Table S3. Full list of the Itraq-generated LC membrane list. Table S4. Full list of the iTRAQ-generated IV2 membrane list.Table S5. Reagents and antibodies.Table S6. ShRNAs and oligo primers

Genes (110): MTARC1, TLR2, SLC26A3, MMP3, PLAT, SCP2, CD82, CAVIN2, PSIP1, MOCOS, GDF15, SDC2, SLC25A6, EDIL3, GNGT2, PLS3, EPHB2, SPECC1, KRT81, GALK2, WBP2, SCEL, FIGN, LMBRD1, RND3, SOAT1, SLC8B1, POLR1F, PTX3, HMGA1, DPH5, TOR4A, PSG9, TIMP3, SETD3, TAP1, SNRPD1, RAB3A, DOK1, IRGQ, CD59, CYB5A, MCFD2, AP4E1, NPC1, ISG15, GNAS, MMP1, RALA, AGR2, CLMP, IL6, MYH9, MAST4, SCRIB, SYNE1, CSF1, KRT7, IGFBP6, CTH, BID, CPT2, PIGU, DPY30, CALB2, SDF2, KRT8, CPTP, PNMA2, PTTG1, PLPP1, BCAM, CD55, CCN2, TF, TAPBP, PSENEN, OAS2, HKDC1, ESM1, EPCAM, HMGB3, PLD3, STING1, PLS1, COXFA4L3, CELF2, EDN1, PODXL, PPME1, DNPH1, RFFL, L1CAM, DDX60, FOLR1, P2RX4, TUBGCP6, CUL9, ECH1, GNB1, GLMP, MBNL2, PLAAT3, SMTN, LDLRAP1, NRK, UQCRH, ICAM1, LAMP2, SLC37A2
Column: 12929_2023_986_MOESM1_ESM.docx-2-Gene_symbol

Genes (141): PPOX, SACS, RNF4, KRT81, SLC37A2, SGPP1, KRT8, CMC4, CHPT1, SERPINB2, TCEA3, TMED7, MRI1, ARF6, CSF2RA, DYSF, ASB6, OAS2, RAB13, KEAP1, SIPA1, BOLA3, MYH10, AIG1, RAB9B, PLPP3, CSPG4, BDH1, NUDT4, CCRL2, TP53, HKDC1, S100A6, CSF1, BCAT2, PDE1C, SMNDC1, HMGB3, PYGL, SVIP, RAB30, ABCG2, SNRPD1, ARHGAP45, MFGE8, SLC25A6, TMED1, SLC26A3, C19orf33, CT83, RMI1, PTTG1, SOAT1, DNPH1, AFAP1, RCN3, CLN8, RFFL, DTNB, H1-10, CEP41, COX5A, RHOA, NHEJ1, UBA1, GPRC5A, RHOB, LENG8, GSE1, LSR, SNX21, PXMP4, PLS3, ATP9B, CIRBP, RALA, IL6, WLS, COA4, PLD3, ERCC2, EMC9, FHL1, PTMA, GLMP, PORCN, MYCBP, TMED3, RBFA, DPH1, GATD3, EXD2, SSBP1, PERP, TRAF1, GLRX5, NAT14, ECH1, PSENEN, TMED9, CISD1, ANXA1, MOCS1, FOLR1, YIPF2, GFPT2, TGM2, MGST3, GAS6, RAB23, RUSC2, TIMM10, TF, NAAA, EDF1, ATP5PF, ETHE1, PSG9, HK2, FUBP1, SIDT2, GNAI1, PLCD3, DPY30, PLS1, BMI1, MRC2, PODXL, CHD8, ISCA2, FKBP8, PLD1, ACYP1, MST1R, NOC2L, GNAS, PHGDH, GDF15, KRT7, ACOT2, LRP1
Column: 12929_2023_986_MOESM1_ESM.docx-3-Gene_symbol

Genes (5): TGM2, CCND1, IER3, MYC, CFLAR
Column: 12929_2023_986_MOESM1_ESM.docx-5-Product

Paper: PMC10688137
